Paper: PMC12789523
Source: Rummagene, which extracts columns of genes from supplementary tables. Genes are given as human symbols even where the study used another organism, and not in the table's order.

Column: 41467_2025_66312_MOESM3_ESM.xlsx-Data4-Unnamed_9
Genes (10): KYNU, IGSF9, GIN1, TMED7, SLC35A5, ZDHHC14, ENPP6, ALDH1A3, GDF9, LRP1B

Column: 41467_2025_66312_MOESM3_ESM.xlsx-Data5-Unnamed_7
Genes (9): LRRK1, LZTS1, FAM216B, MED23, MRGPRF, BCL2L1, SRL, DOCK8, PRSS35
